Source: Rummagene, which extracts columns of genes from supplementary tables. Genes are given as human symbols even where the study used another organism, and not in the table's order.

Genes (7): CCR2, CSF1R, CSPG4, SOCS3, SYK, TFE3, TREM2
Column: v1.xml-Table_2-Unnamed_0

Paper: PMC12814694
